Paper: PMC2929815
Source: Rummagene, which extracts columns of genes from supplementary tables. Genes are given as human symbols even where the study used another organism, and not in the table's order.

Column: v1.xml-Table_1-Abbreviation
Genes (47): ACTN3, ATP2A1, BMPR2, CCL7, CCN5, CCNL1, CDH11, CDH4, CHI3L1, CLIC2, CLIC4, CLU, CTRL, CXCL13, DDR2, EEF1A1, FABP5, FGF7, FTH1, GLS, HIF1A, HSPA5, IL6ST, LOX, LOXL2, MAPK7, MMP13, MMP3, MYC, OGN, PDGFA, PLA2G1B, PLIN2, PRG4, PTCH1, PTHLH, RBP1, RUNX1, RUNX2, SAR1A, SERPINH1, TLR2, TNFRSF1B, TNFSF11, UBE2B, VMP1, WNT11
